Paper: PMC12741958
Source: Rummagene, which extracts columns of genes from supplementary tables. Genes are given as human symbols even where the study used another organism, and not in the table's order.

Column: Table1.docx-0-Gene
Genes (59): ABO, ADAMTS7, ANK2, ANKS1A, APOB, ATP2B1, BCAS3, CASZ1, CDK6, CXCL12, DUS4L-BCAP29, EDNRA, FGA, FLT1, GUCY1A1, HDAC9, HHIPL1, IL6R, JCAD, KCNE2, KCNK3, KCNK5, KSR2, LDLR, LIPA, LPL, LRCH1, MIA3, MMP12, MRAS, NKX2-5, NOS3, PCSK9, PDE3A, PDGFD, PHACTR1, PITX2, PLG, PLPP3, PRPF8, RGS7, SH2B3, SH3PXD2A, SLC22A7, SMAD3, SMG6, SORT1, SWAP70, TBX3, TCF21, TOMM40, TRIB1, TSPAN2, UBE2Z, WDR12, WNT2B, ZC3HC1, ZCCHC14, ZFHX3
